Paper: PMC4872603
Gene lists read by software from the paper's tables and supplementary files (Rummagene). Names were converted to human gene symbols, whatever the organism studied; row order is not kept.

Column: Table_2.XLSX-cyt_activ_NKC-TargetID
Caption: Click here for additional data file
Genes (332): ABI3, ADAM19, ADORA2A, AGO2, ALDH3A2, ANGEL2, ANGPTL4, ANLN, APOL3, ARHGAP45, ARID3B, ARID5B, ARIH2, ARL5B, ARSD, ASB1, ASF1B, ASH2L, AVL9, B3GNT5, BACH2, BCL11B, BCL2A1, BCL2L11, BIRC3, BTG2, BTG3, BYSL, BZW1, CAVIN1, CBX3, CCDC107, CCDC34, CCDC86, CCL1, CCL4L2, CCNL1, CD2, CD226, CD244, CD47, CD55, CD69, CD82, CD93, CDC20, CDC25B, CDC25C, CDCA2, CDK6, CDKN1A, CDT1, CENPA, CENPV, CHST2, CHST7, CHSY1, CIDEB, CISH, CKAP2, CKAP2L, CLCF1, COLGALT2, COMMD4, CRY1, CRYZ, CST6, CTNNA1, CTNS, CXCL16, CYFIP2, CYP1B1, CYP27B1, CYP4V2, DCUN1D5, DDX21, DDX3Y, DLGAP5, DNAJC25, DSN1, DUSP2, DUSP4, DUSP5, DUSP6, DYNLT3, E2F2, ECE2, EGR2, EIF2AK3, EOMES, ERF, ERRFI1, EVI2A, FAIM, FAM111A, FAM111B, FAM131A, FAM43A, FAM89A, FASLG, FCRLB, FEZ1, FGD3, FGFBP2, FGR, FHL3, FOSL1, FOXC1, FUCA1, FXYD5, GADD45B, GADD45G, GBA1, GIMAP4, GIMAP7, GNA13, GPI, GPR171, GPR19, GPR3, GPRC5C, GRPEL1, H2AX, HBA1, HBA2, HBEGF, HIC1, HIF1A, HJURP, HK1, HLA-DMB, HMGB2, HMMR, HVCN1, ICAM1, ID3, IDH1, IER3, IGF2BP2, IL1RN, INF2, ING1, INSIG1, IRF1, ISM1, IVNS1ABP, JADE2, JARID2, JUNB, KBTBD8, KCTD11, KDM5B, KDM6B, KIF11, KIF20A, KIF23, KIFBP, KIFC1, KIT, KLF10, KLHL22, LCMT2, LIF, LRRC8C, LTA, LTBP4, LYST, MAFF, MAN1C1, MAP2K3, MAP3K8, MBP, MCL1, MCRIP2, MEF2D, METRNL, METTL1, MMD, MRTO4, MT1E, MT1G, MT1H, MXD3, MYC, NAB2, NDC80, NDRG1, NEDD9, NEIL3, NFAT5, NFATC1, NFKBID, NFKBIZ, NGLY1, NOLC1, NOP16, NOP2, NPTX1, NR4A1, NTRK1, NUDT21, NUF2, OIP5, P2RX7, P4HA2, PABPC1, PAQR4, PAQR8, PCYOX1, PDCD2L, PDXK, PELI1, PGK1, PIF1, PIK3CD, PIM3, PKM, PLAU, PLAUR, PLEKHF1, PLEKHG3, POLR1C, PPAN, PPFIA1, PPP1R12B, PPP2R1B, PPTC7, PRIM1, PRKCA, PRMT2, PRNP, PRPSAP1, PSRC1, PTGER4, PTGS2, RAB20, RAB37, RAD51D, RASAL3, RASD1, RBBP6, RBM4B, RBPJ, RCSD1, REL, RGS16, RGS2, RHOB, RHOH, RILPL2, RIMKLA, RNF19A, RPL9, RRAD, RRP12, RSRC2, S1PR1, S1PR5, SAC3D1, SAMD8, SDCBP, SEC14L1, SERPINE1, SERTAD1, SH2B3, SINHCAF, SLA, SLAMF6, SLC12A8, SLC1A4, SLC31A1, SLC7A5, SLCO4A1, SLF2, SMAD7, SMOX, SNTB2, SNX30, SPAG1, SPAG9, SPC25, SPHK2, SPOCK2, SPON2, SPRY4, SRPK2, ST6GAL1, ST8SIA4, SYTL2, TACC3, TACSTD2, TAGLN3, TBC1D10C, TENT5A, TGIF1, TIAM2, TLCD3A, TMEM88, TNF, TNFAIP3, TNFRSF12A, TNFRSF9, TNFSF14, TOGARAM2, TPM2, TRA2B, TRAF1, TRAF3IP3, TRIB1, TSC22D2, TTK, TUBA1A, TUBB, TXNIP, TYSND1, UAP1, UGP2, UHRF1, USP12, WDR74, WSB1, XIRP1, ZBTB32, ZC3H12A, ZDHHC9, ZEB2, ZFP36L1, ZNF165, ZNF593, ZNF654, ZPR1, ZSWIM6

Column: Table_2.XLSX-prim_NKC-TargetID
Caption: Click here for additional data file
Genes (112): AKAP17A, APPBP2, ARF4, ARMC8, ARRDC3, ATP2A3, B3GALT6, BCDIN3D, BLTP3B, BRWD1, BTG3, CAPRIN1, CCL3, CCNG2, CCR1, CDKN2C, CEBPA, CEBPD, CELF2, CHAMP1, CIAO3, CREBZF, CXCL1, CXCL8, CYP4B1, DDX17, DGCR2, DNAJB6, DYNLL1, EDN1, FAR1, FNBP4, GHDC, GOLGA6B, GOLGA8B, H2AC18, H2AC19, H2AC6, H2BC21, HNRNPA2B1, HNRNPDL, HPCAL1, HPS6, HSPA1A, ING3, IVNS1ABP, JAKMIP2, JAML, KMT2E, KRT17, LDLR, LRRC45, LUC7L3, MAP2K3, MAPK13, MGAT4B, MORF4L2, MSRB1, MT1A, MT2A, MYADM, MYO1F, NBL1, NFATC3, NUDT11, OGDH, OGFR, OGT, PLEKHB2, PNISR, PRKACB, PTPN22, RABGGTB, RASSF5, RASSF7, RER1, RIOK3, S1PR4, SASH3, SCD, SDCBP, SERPINB2, SETMAR, SH3BP5L, SINHCAF, SLC25A24, SLC38A10, SLC38A2, SLC61A1, SNX5, STK17B, STT3B, TCAF2, TM2D2, TMEM204, TPMT, TRIM13, TRIM21, TSC22D4, TTPAL, UHRF2, UTY, VLDLR, VPS18, WRNIP1, WSB1, WWP2, ZBTB25, ZBTB3, ZNF200, ZNF416, ZSWIM3

Column: Table_2.XLSX-prim_cyt_activ_NKC-TargetID
Caption: Click here for additional data file
Genes (149): ADM, AFAP1, AK2, ALDOC, ANGPTL4, ANKRD37, ARK2C, ARL5B, ATF3, ATP2A2, BEND5, BNIP3, BNIP3L, CCL14, CCL3L1, CCL4, CCL4L1, CCNF, CCNG2, CD69, CD72, CLK1, CSF2, CSRNP1, CSTF3, CX3CR1, CXCL8, DDIT4, DNAJB9, DUSP1, DUSP3, EGLN1, EGR1, EGR3, EHD4, EMP1, ENO2, ERN1, ERO1A, ETNK1, EVI2A, EYA3, FAM162A, FBXO5, FKBP1A, FOS, FOSB, FOSL2, GABPB1, GABPB2, GADD45A, GBE1, GIMAP6, GIMAP8, GINS3, GNA15, GPD2, H2AC18, HDAC4, HK2, HSPA1B, HYLS1, IFNG, IGFBP2, IL21R, IL3, IRF8, ITGA5, IVNS1ABP, JUN, KDM3A, KLF2, KLF9, LDHA, MAF, MAFF, MAP2K1, MAT2A, METRNL, MT1F, MT1X, MTFP1, MXD4, NAMPT, NCOA5, NFATC1, NFIL3, NLRP3, NR4A2, NR4A3, OGT, OTUD7A, P4HA1, PAFAH1B1, PCF11, PCGF5, PDK3, PER2, PFKFB3, PFKFB4, PFKP, PGAM1, PGAM4, PHLDA1, PIGA, PIM1, PLAUR, PNN, PPP1R10, PRDM1, PRNP, PRRX2, PTGS2, PTPRE, RGS1, RLF, RNF19A, SAP30, SAT1, SEMA7A, SERPINE2, SIAH2, SIK1, SLC12A6, SLC2A1, SLC2A14, SLC2A3, SLC35A3, SP140, SPRY1, STARD4, TAGAP, TESK1, TGIF1, TNFSF9, TUBB4B, UPP1, VAMP1, VEGFA, VEZF1, WDR33, XCL1, YES1, ZBED2, ZC3H4, ZC3HAV1, ZFC3H1, ZNF395, ZNF831
